Source: Rummagene, which extracts columns of genes from supplementary tables. Genes are given as human symbols even where the study used another organism, and not in the table's order.

Genes (6): IKBKG, OTULIN, RBCK1, RIPK1, RNF31, TNFAIP3
Column: 41573_2020_Article_71.nxml--Gene_protein
Caption: (GoF) of RIPK1 have been identified in individuals with immunodeficiencies and autoinflammatory diseases (Table **2**)  Monogenic human diseases involving RIPK1RIPK1TNFAIP3 (A20)NEMOOTULINHOIPHOIL1

Paper: PMC7362612
